Paper: PMC10842760 (part 3 of 8)
Gene lists read by software from the paper's tables and supplementary files (Rummagene). Names were converted to human gene symbols, whatever the organism studied; row order is not kept.

Column: NIHMS1954806-supplement-2.xlsx-SE_nearest_genes-EMG3
Genes (757): A4GALT ABHD10 ABHD2 ABHD4 ABI1 ABLIM3 ACIN1 ACKR3 ACSF2 ACTB ACTN4 ADAM17 ADCY9 ADGRF1 ADGRF3 ADORA2B ADSS1 AGFG2 AGR3 AHDC1 AHNAK AHNAK2 AKAP8 AKIRIN2 ALCAM ALDH3B1 ALOX15B ALS2CL AMBRA1 ANKRD13A ANP32A ANP32B ANTXRL ANXA1 ANXA2 ANXA3 ANXA8L1 AP1S3 APBB2 APP ARF1 ARFGAP3 ARHGAP18 ARHGAP23 ARHGAP29 ARHGAP35 ARHGEF10L ARHGEF18 ARHGEF28 ARHGEF3 ARHGEF37 ARL6IP5 ARPC2 ASAP2 ASAP3 ASB7 ATF1 ATL3 ATP1A1 ATP2A2 ATP2B4 ATXN10 ATXN2 ATXN7 AVPI1 B3GNT5 BAG3 BAIAP2 BAZ1A BCKDHB BCL6 BCOR BICD2 BICRA BIRC3 BMP1 BNC1 BRI3 C1GALT1C1 C1orf116 C4orf51 C6orf132 C9orf85 CAB39 CACUL1 CAMK1G CAMK2N1 CAND1 CAP1 CAPN1 CAPN2 CAPRIN1 CAST CAVIN1 CBX4 CCDC80 CCN5 CCND1 CCND3 CCNDBP1 CCNYL1 CD180 CD46 CDC42 CDC42EP3 CDC42EP4 CDC42SE2 CDC6 CDCA4 CDCP1 CDH1 CDH3 CDK17 CDKN2B CDS1 CEBPD CEL CELSR1 CELSR2 CENPU CEP70 CFAP126 CFAP184 CHMP1B CHST3 CIDEA CLDN7 CLIC5 CLINT1 CLIP4 CLK4 CLOCK CLTB CMTM3 CNOT12 COG3 CORO1C CPM CPNE4 CRACDL CRIM1 CRTAM CSNK1A1 CSNK1E CTBP2 CTDSP2 CTIF CTNND1 CTSB CTTN CTTNBP2NL CUEDC1 CUX2 CXCL13 CXCL2 CXXC5 CYP24A1 DAB2IP DAD1 DAGLA DAPK1 DDIT4 DDX3X DDX47 DGCR2 DHCR24 DIDO1 DIP2B DMRT1 DNAJB1 DNAJC15 DNAJC5 DOCK5 DPP9 DSC3 DSG3 DST DTX4 DUOX1 DUSP1 DUSP10 DUSP4 DUSP5 DUSP6 DYNLT1 DYRK1A DYRK2 EEA1 EEF1A1 EEF2K EFEMP1 EFNA5 EGFR EGLN1 EHF EID3 EIF4G3 ELF1 ELF2 ELF3 ELK3 EMP1 ENTPD7 EPAS1 EPB41L1 EPC2 EPS8 ERBIN ERLN ESYT2 ETHE1 ETS2 ETV3 ETV6 EVA1C EXT1 F11R FAM222B FANCL FAR1 FAT1 FBLN1 FBXO32 FCHO2 FCRLB FDFT1 FEM1B FGD2 FGD4 FHIP2A FHL2 FLNB FMO1 FOLR3 FOS FOXD4L5 FOXO1 FOXO3 FSCN1 FXYD5 FYB1 GABRP GADD45A GADD45B GALNT2 GALNT3 GALNT5 GAREM1 GARIN4 GASK1B GCNT1 GCNT3 GCNT4 GHSR GJB3 GLTP GLUL GNAQ GPBP1 GPD2 GPR137 GPR87 GPX1 GRAMD2B GRHL2 GRK2 GSDME GSG1 GSK3B GSR GTF2I GTF2IRD1 GTF3A H3-3A HAS3 HASPIN HDAC7 HDGF HDIP1 HERC3 HES1 HGFAC HIPK2 HIVEP2 HK2 HNRNPA0 HNRNPA3 HOPX HRK HS3ST1 HSPB1 HSPG2 IER5 IER5L IFFO2 IFIT2 IFNGR1 IGF2BP2 IGF2BP3 IKZF2 IL12RB2 IL18 IL20RB IL22 IL4R IMPA2 INO80C INPP4B IRAG1 IRX3 ISCA1 ITGA6 ITGB1 ITGB4 ITGBL1 ITPRIPL2 JCAD JUP KAT14 KCNH5 KCNK5 KCTD1 KCTD10 KCTD18 KCTD3 KDM6B KICS2 KITLG KLF4 KLF5 KLF6 KLF9 KLHL2 KLHL21 KPNA7 KRT23 KRT78 LAMA3 LAMC1 LAMC2 LAPTM4A LASP1 LCN2 LDLR LGALS3 LHFPL2 LHFPL7 LIMA1 LIMK2 LIPH LITAF LLPH LMNA LRATD2 LRIG3 LRRC1 LRRFIP1 LSMEM1 LUZP1 LYRM1 LYST LYVE1 LZTS2 MAML3 MAP3K13 MAP3K14 MAP3K8 MAP4K4 MAP6D1 MARCKS MARK2 MARK3 MAT2B MBNL2 MBP MCHR1 MEAK7 MED15 MEF2D MEIS2 MET METTL25 METTL2B MGAT1 MGMT MGST1 MICALL1 MIDN MINK1 MKNK2 MMP28 MMP7 MPRIP MPZL2 MRPS10 MSL2 MTAP MVP MYADM MYEOV MYH9 MYO18A MYO1E MYOF N4BP1 NAA20 NANS NAP1L4 NBPF9 NCF1 NCKAP1 NCOA7 NDUFA12 NECTIN1 NECTIN4 NEDD4L NEK6 NEK9 NFE2L1 NFKBIA NFKBIZ NFX1 NHSL3 NIBAN2 NIPAL3 NOP53 NOTCH2 NPEPPS NPTN NR3C1 NR4A2 NRIP1 NRP2 NT5C2 NUFIP2 NUP50 NXN ONECUT3 OPA3 OSBPL3 OSR2 OTULIN OXSR1 PACSIN2 PALM2AKAP2 PAQR7 PARP4 PCDH1 PCDH7 PCF11 PDC PDE4DIP PDLIM1 PDLIM5 PDXDC1 PDXK PERP PFKP PHACTR4 PHLDB2 PHLPP1 PICALM PIGV PIK3C2G PIK3IP1 PIK3R1 PIK3R3 PIM1 PIP5K1A PKP1 PKP2 PLA2G2C PLAAT2 PLAC8 PLB1 PLEKHA2 PLEKHA7 PLEKHG3 PLEKHG7 PLEKHM2 PLG PLK2 PLXDC2 PLXNA2 PLXNB1 PLXNB2 POFUT3 POLI POU3F4 PPARD PPL PPM1F PPP1CB PPP1R15A PPP1R15B PPTC7 PREP PRKAB2 PRKAG2 PRKD2 PRMT2IP PRRC2B PRSS8 PRUNE2 PSAP PTBP1 PTBP3 PTCH1 PTK2B PTP4A1 PTP4A2 PTPA PTPN12 PTPN13 PTPN14 PTPN2 PTPN3 PTPRM PTTG2 PUM1 PUS10 PWWP2B PXN PYGB RAB11FIP1 RAB35 RAB40A RAB5IF RAB8B RAC1 RAD23B RAET1E RAF1 RALGDS RAP1B RAP2B RAPGEF1 RAPGEFL1 RARG RARRES1 RASA3 RASSF3 RBFOX2 RBMS2 RC3H2 RFFL RGS3 RHEB RHOB RHOBTB2 RHOC RIC1 RIOK3 RIPK2 RIPK4 RIPOR2 RND3 RNF149 RNF19B RNF213 RPL31 RUBCN RUMY4 RUNX1 S100A10 S100A11 S100A2 S100A6 SACK1C SACK1F SAMD8 SAT1 SCAND1 SCPEP1 SDC1 SDC4 SELENOH SEPHS1 SERINC2 SERPINB5 SERPINH1 SET SFN SGMS2 SH2D3A SH3BP2 SH3BP4 SH3GL1 SH3TC1 SIPA1L3 SKAP2 SKIDA1 SLC16A7 SLC25A3 SLC25A37 SLC29A3 SLC35A1 SLC35F6 SLC37A2 SLC38A1 SLC44A1 SLC4A3 SLC9A8 SLCO3A1 SLFN5 SLMAP SMAD7 SMARCD2 SMIM14 SMIM18 SMURF1 SORBS2 SOX4 SP1 SP3 SPATS2L SPC24 SPIDR SPOP SPTAN1 SQOR SQSTM1 SRGAP1 SRRM2 SRSF3 ST6GALNAC2 STARD13 STEAP4 STK11 STK17A STK24 STN1 STOM STPG4 SULT1B1 SUPT3H SYT2 TACR2 TACSTD2 TANC1 TBC1D8 TBX18 TBX3 TCF7L2 TEAD1 TES TFCP2L1 TFEB TGFBI TGFBR2 THADA TIMP3 TINAGL1 TJP2 TKT TMC1 TMCC3 TMED10 TMEM165 TMEM217 TMEM245 TMEM40 TMOD3 TMTC2 TNIP1 TNRC18 TOB2 TOM1L2 TP53I3 TPM4 TRAF3IP2 TRAF4 TRAFD1 TRIB1 TRIM16 TRIM25 TRIM29 TRIM55 TRIM8 TRIO TRIOBP TSC22D2 TSC22D3 TSPAN1 TSPAN14 TTC39C TTI1 TTLL11 TUBB6 TUT7 TXN TXNIP U2AF2 UAP1 UBALD1 UBALD2 UBAP1 UBE2H UBE2R2 UBL3 UBR5 UGP2 UGT1A1 UGT1A6 UPK1B UPP1 UQCC5 UQCRHL USP31 USP9X VAPA VASP VCL VEGFA VEZF1 VGLL3 VGLL4 VSIR WASL WBP4 WDR74 WEE1 WHAMM WNK1 WSB2 YAP1 YBX3 YWHAZ ZBTB16 ZBTB2 ZBTB38 ZBTB4 ZBTB43 ZBTB7A ZBTB7B ZC3H12C ZC3H7A ZCCHC2 ZDHHC5 ZDHHC7 ZFAND5 ZFHX3 ZFP36L1 ZMAT3 ZMYM5 ZNF341 ZNF367 ZNF395 ZNF431 ZNF462 ZNF517 ZNF552 ZNF750 ZNF787 ZNRF1 ZSWIM4 ZSWIM6

Column: NIHMS1954806-supplement-2.xlsx-SE_nearest_genes-FCIBC02
Genes (270): AARD ABCA4 ACTB ACTN4 ACVR1 ADORA2B AHDC1 AHNAK AKR1E2 ANKRD10 ANLN ANP32A ANXA2 APOL6 APP ARHGAP21 ARHGAP29 ARHGEF10L ASB7 ATL2 ATN1 ATP9A AUH AZIN1 BARX2 BCL11A BCL11B BCL2L14 BCL6 BICRA BRD4 C1orf116 CABLES1 CAPN2 CASZ1 CCL28 CCND1 CCNL1 CDC42EP4 CDK19 CDK6 CEBPD CELSR2 CITED4 CLDN7 CLIP4 CMTM7 CPEB3 CSNK1A1 CTBP2 CUEDC1 CXCL8 CYTH3 DAPK1 DDIT4 DEPP1 DNAAF2 DNAJB1 DNAJB6 DSC3 DSP DUT ECT2L EDN2 EEF1A1 EFNA3 EFNA5 EHF EIF4EBP1 ELF3 ELOVL6 EMP1 EN1 ENAH ESYT2 FAM222B FAM78B FAT1 FBXO32 FLNB FLT1 FNBP1 FSCN1 FZD1 FZD7 GABRP GADD45A GADD45B GCNT2 GJC3 GLS GNRH1 GRB14 GRHL2 GSG1 GTF3A GTF3C2 GUCY1A1 H3-3A HDGF HEBP2 HES1 HES4 HEY2 HIVEP3 HMGCS2 HNRNPF HSP90AA1 HSPB1 IER5 IER5L IGF2BP3 INSIG2 ITPR2 ITPRIPL2 KDM6B KIRREL1 KIT KLF2 KLF6 KLHL21 KRT23 KRT78 LDLRAD4 LGALS3 LIF LITAF LMNA LRATD2 LRP5 LURAP1L LZTS2 MACF1 MAL2 MALL MAP2K3 MAP3K13 MAP3K8 MEAK7 MICALL1 MIDN MMP20 MMP7 MPZL1 MROH9 MTMR2 MTUS1 MUC5B MYBL1 MYEOV MYO18A MYO1C MYO1E MYOF NBPF9 NCKAP1 NECTIN4 NENF NIBAN2 NOL4L NOTCH2 NPR3 NRARP NT5C2 NTRK2 OBP2B OSBPL3 OXR1 PBOV1 PBX1 PDE10A PDE6A PDXK PERP PGBD5 PHGDH PICK1 PIP5K1A PKP1 PLA2G6 PLPP2 PLSCR2 PLXNB2 PPIF PPP1CB PREP PROM1 PRP4K PTPA PTPN12 PTPRB PTPRR PXDN RAB11FIP1 RARRES1 RBM47 RC3H1 RCAN1 REEP3 RERG RHPN2 RIPK4 RND3 RNF115 RPEL1 RPL31 RRM2 RUNX1 S100A10 S100A11 S100A2 SAT1 SAV1 SCD5 SDC1 SECTM1 SELENOI SEMA4C SFN SFT2D2 SH3BGRL3 SLC22A16 SLC30A8 SLC45A4 SMAD6 SORBS2 SOWAHB SPATA18 SPP2 SPSB1 STK11 STPG4 SUN1 TAB3 TACR2 TACSTD2 TCF7L2 TFAP2C TGIF1 TINCR TLR5 TMEM131L TNRC18 TOB2 TPM4 TRIB2 TRIM2 TRIM47 TRPS1 TSPAN1 TTYH3 TXNDC2 U2AF2 USP48 VSNL1 WEE1 WFDC3 WWTR1 YJU2B YWHAZ ZBTB5 ZBTB7B ZFP36L1 ZFR ZNF469 ZNF697 ZNF787 ZNG1E ZP3 ZSWIM4

Column: NIHMS1954806-supplement-2.xlsx-SE_nearest_genes-HCC1187
Genes (91): ABCA4 ACAA2 ADGRL2 AKR1C1 AKR1C2 ANKRD46 ANP32A AP5Z1 BARX2 BCL11A BCL2L14 BRD4 CCND1 CD82 CRABP2 CRISPLD2 CSTB CTIF DAPK2 DDIT4 E2F3 EFNA5 EGR2 EHF ELF3 ELN EMILIN2 ENAH ETV3 ETV6 EVA1C FOXC1 GAB2 GABRP GJA5 GRHL2 GSE1 GTF2I GUCY1A1 GUCY2F HES1 ICOSLG IER5L IFNGR1 IL34 IRX3 ISCA2 JCAD KLF6 LIPG LMNA LRRC7 LTBP2 LYZL1 MGST1 MIDN MYBL1 MYEOV NBPF9 NGF NHSL3 PDHX PEF1 PGM1 PI16 PLXNA2 PPIF PRAG1 PRPF18 PTPA RALGDS RARRES1 RASSF5 RERG SDC1 SLC39A14 SMAD7 SOX4 SPNS2 SRP9 STK11 TBX18 TC2N TMEM45B TNC TNRC18 TPM4 TSPAN2 VANGL1 ZFHX3 ZFP36L1

Column: NIHMS1954806-supplement-2.xlsx-SE_nearest_genes-HCC1569
Genes (234): A2M AARD ABCA4 ABCC2 ACBD6 ACTB ACTBL2 ACTN4 ADAM17 ADGRF1 AKR1E2 AKT3 ALDH3B1 ANP32A ANP32B ANXA2 ARFGEF2 ARHGAP35 ARHGEF10L ARHGEF2 ARL14EP ATF7IP ATG101 ATN1 AZIN1 BCL2L14 BCL6 BCOR BTBD3 C17orf67 C1GALT1 CAMK2D CAPS CARHSP1 CCN4 CCNL1 CD200 CD44 CDK19 CDK2AP1 CDK6 CDKAL1 CEBPD CHI3L1 CHKA CITED4 CLIP4 CLMN CLPSL1 CNDP1 COL8A1 COL9A3 COX20 CPQ CTBP2 CUBN CUEDC1 CXXC5 DDIT4 DENND10 DLX5 DMRT1 DNAJB6 DSTN EID1 EIF4B ELF3 EN1 EPAS1 ERBB2 ESYT2 EYA2 FBXO32 FLNB FNDC3B FOXI1 FSCN1 FZD9 GAS7 GJC3 GLS GOLPH3 GPRIN3 GRAMD2B GRHL2 GSK3B GTF2I GTF2IRD2B H3-3A HAO1 HDGF HES1 HNF4G HNMT HPGD HSPA6 IDO2 IER5L IGF2BP2 IL34 INAVA INPP4B ITM2B JADE2 KCNK5 KDM6B KLF9 LAMP5 LMF1 LMNA LRP5 LZTS2 MAP3K13 MAP3K20 MARCKSL1 MEF2D MICALL1 MIDN MINDY3 MPZL1 MRPS30 MTHFD1L MTMR12 MTMR2 MTSS2 MYBL1 MYBPC1 MYH9 MYO18A MYO1C MYO1E NAA20 NAPEPLD NAXD NCOA2 NDRG1 NFATC1 NFIB NIBAN2 NPNT NPY NRP2 NUB1 OR1M1 PAM PBX1 PCDHGC5 PCMTD1 PDE6A PDLIM5 PDXK PEG10 PGLS PHACTR4 PICK1 PITPNB PLCB4 PLEKHA7 PLEKHF1 PLEKHG7 PLXNB1 PLXNB2 PPP1R1B PPP4C PRDM1 PREP PRSS8 PTPA PTPRA PTTG2 PUF60 PWWP2B PYGB RCC2 RGMA RHOBTB3 RHPN2 RIC3 RIN2 ROPN1 ROPN1B RPL39L RRBP1 SDC4 SEMA4C SESTD1 SFMBT2 SFT2D2 SH2B2 SH3BP4 SHC4 SKIDA1 SLC22A16 SLC29A1 SMAD7 SMTN SMYD3 SNAI2 SP3 ST8SIA1 ST8SIA6 STAC2 STRN4 SUPT3H SYNM TASOR2 TCF7L2 TFAP2C TKT TLE3 TLR5 TNRC18 TPM4 TRAF4 TRIB1 TRIB2 TRIM47 TRPS1 USP1 VDAC1 VEGFA WEE1 WFDC3 WNT11 WWP1 ZBTB18 ZFAT ZFP36L1 ZFR ZNF341 ZNF462 ZNF532 ZNF608 ZPLD1

Column: NIHMS1954806-supplement-2.xlsx-SE_nearest_genes-HCC1937
Genes (295): ABCA4 ABLIM3 ACTB ACTN4 ADAP1 ADGRG1 ADORA2B ADRB2 AHDC1 AHNAK ALDH3B1 AMBRA1 ANLN ANP32A ANP32B ANTXRL ANXA1 ANXA2 ARAP3 ARHGAP12 ARHGAP23 ARHGAP29 ARHGAP35 ARHGEF2 ARHGEF37 ASB7 ATF7IP ATG7 ATP9A ATXN10 AZIN1 B3GNT3 B4GALT5 BAIAP2 BARX2 BBS12 BCAR1 BRI3 BTBD16 C1orf116 C6orf132 CAPN1 CAPN2 CARHSP1 CAVIN1 CCL28 CCND1 CD22 CD82 CDC42EP4 CDC7 CDH1 CDH3 CEBPD CELSR2 CHD3 CHKA CLDN7 CLIP4 CMIP CNOT12 CRABP2 CSNK1A1 CSTB CTAGE1 CTBP2 CUEDC1 CX3CL1 CXXC5 DAB2IP DAG1 DAGLA DDIT4 DDX47 DENND2D DEPP1 DNAH5 DNAJB1 DNAJB6 DTX4 DYRK1A E2F3 EEF1A1 EFNA5 EGFR EHF ELF3 EMP1 EPB41L1 ESYT2 EVA1C FA2H FAM110A FBP1 FBRS FHL2 FLNB FSCN1 GAB2 GABRP GADD45B GFOD1 GNE GOLPH3 GPR137 GRHL2 GSE1 GSK3B GTF2I H3-3A HDAC7 HDGF HES1 HK2 HSF1 IER5L IGF2BP2 IGF2BP3 IL34 IPO5 IRAK2 IRX3 ITGB1 ITGB4 ITPRIPL2 IZUMO2 JPH2 JUP KCNC3 KCNK5 KDM6B KIRREL1 KLF5 KLF9 KRT18 KRT8 LARP1 LDLR LGALS3 LHFPL7 LIF LIPH LITAF LMNA LRATD2 LRP5 LTBP3 LY6D MAL2 MALL MAP3K13 MAP3K8 MBNL2 MEAK7 MEF2D MET METRNL MGLL MICALL1 MIDN MKNK2 MPEG1 MPRIP MPZL1 MRPS10 MTSS2 MUC4 MYEOV MYH14 MYO18A MYO1C MYO1E MYOF N4BP1 NECTIN1 NEDD9 NEURL3 NFE2L3 NFKBIA NHSL3 NIBAN2 NMNAT2 NR2F6 NRIP1 NRP2 NTMT1 NXNL2 P2RY2 PAK4 PALLD PAQR7 PARP11 PAX8 PBX4 PCDH1 PDGFB PDLIM1 PDXK PHLDA1 PLEKHF1 PLK2 PLXNB2 PODXL PPCDC PPP1R15B PPP1R9B PRMT2IP PRSS8 PTBP1 PTGIS PTP4A2 PTPA PTPRH PTTG1IP PWWP2B PXN RAB35 RANBP3L RAP2B RARG RARRES1 RASSF5 RCAN1 RCC2 RHPN2 RIPK4 RND3 RNF168 RNF223 RUNX1 SAV1 SDC1 SDC4 SELENOT SFN SH3RF2 SIPA1L3 SKIDA1 SLC25A37 SLC35F6 SLC44A2 SLC4A11 SLC9A8 SLCO3A1 SLMAP SMURF2 SOX4 SPNS2 SPOCK2 SQSTM1 STK11 STK3 SUSD2 TACSTD2 TAF1B TGM2 TIMP3 TINAGL1 TINCR TKT TM4SF18 TMEM40 TMEM45B TMOD3 TNIP1 TNRC18 TPM4 TRAF4 TRIB1 TRIM16 TRIM47 TRIM55 U2AF2 UBE2H UBL4B VEGFA VGLL4 VPS37C WDR38 WNK2 WNT10A WWC1 YAP1 ZBTB5 ZBTB7A ZBTB7B ZDHHC7 ZFAND5 ZFP36L1 ZFP42 ZNF341 ZNF768 ZNF787 ZNRF1 ZSWIM4

Column: NIHMS1954806-supplement-2.xlsx-SE_nearest_genes-HDQP1
Genes (319): ABCA4 ABLIM3 ACTN4 ADAMTS12 ADGRF1 ADORA2B ADTRP AGFG2 AHNAK2 AKAP8 AKT3 ALDH1A3 ALDH3B1 ANKRD2 ANLN ANP32A ANP32B ANTXRL ANXA2 ANXA3 ANXA8L1 APP ARHGAP12 ARHGAP23 ARHGAP29 ARHGAP35 ARPC5 ASB7 AZIN1 BAIAP2 BCL6 BHLHE41 BPGM BRD4 BRI3 BTBD16 C10orf67 C1QTNF6 C1orf116 C4orf51 C6orf132 C6orf62 CACNG4 CALB1 CAV2 CCDC81 CCN5 CCND1 CCNL1 CDA CDK14 CDKN2B CEP295NL CGAS CHKA CHMP1B CIDEA CLEC2D CLIP4 CSTB CUEDC1 CUL4B CUX1 CXXC5 CYP24A1 DAPK1 DDIT4 DDX11 DDX47 DNAH5 DNAJB1 DOCK5 DST DUSP4 DYNC2I2 DYRK1A E2F3 EAPP ECPAS ECT2 EEF1A1 EFNB2 EGFR EGLN1 EHF EID3 ELF3 EMP1 EPB41L1 EPS15 EPSTI1 ESR1 ESYT2 EXT1 FAM151B FAM174B FAM25C FAM3C FANCL FBRS FBXO32 FHL2 FLNB FNDC3B FOXQ1 FTH1 FZD2 GADD45B GOPC GPR137 GPR87 GRHL2 GRK2 GTF2I GTF2IRD1 H1-2 H3C6 H4C5 HDAC7 HDGF HES1 HIVEP2 HNRNPF IER5L IFFO2 IFIT2 IFIT3 IGF1 IGF2BP2 IGF2BP3 IGFBP3 IL20RA IPO5 ITGB1 ITGB4 ITGBL1 JCAD JUP KCNK5 KCTD4 KIF13A KLF12 KLF5 KLF6 KLHDC2 KLHL38 KRT18 KRT8 LAMB1 LARP1 LARP4B LDLR LDLRAD4 LIF LIPH LMNA LMO4 LOXL4 LRATD2 LRCH4 LRP5 LTBP2 LZTS2 MALL MAP3K1 MARCKS MAT2B MBNL2 MED15 MEF2A MET METRNL METTL2B METTL4 MGST1 MICALL1 MIDN MKNK2 MPRIP MRPS22 MTAP MTCL1 MTSS2 MTUS1 MUC16 MYBL1 MYEOV MYO18A MYO1C MYO1E MYOF MYOZ3 N4BP1 NBPF9 NDUFV2 NF2 NFKBIA NHSL3 NIBAN2 NNMT NPEPPS NPY4R NR4A2 NRIP1 NRP1 NTMT1 NUFIP2 NYAP1 OR1I1 OR1M1 OSBPL3 OSR2 OTUD1 PAQR7 PAWR PAX8 PBX1 PCDH1 PCDH7 PDXK PGRMC2 PHF12 PHLDA1 PIK3CG PIP5K1A PKP2 PLAAT2 PLAAT3 PLEKHA2 PLEKHA7 PLEKHF1 PLK2 PLXNB2 PODXL PPARGC1A PPM1D PSG1 PTP4A2 PTPN2 PTTG1IP PWWP2B PXN RAD51B RANBP3L RAP2B RARRES1 RASA3 RBMS2 RCAN1 RHOD RICTOR RIPK4 RND3 RNF168 RPEL1 RPL22L1 RUNX1 S100A11 S100A2 S100A6 SACK1C SEPHS1 SERHL2 SERINC5 SKIDA1 SLC25A37 SLC29A3 SLC38A1 SLCO3A1 SLFN5 SMAD6 SOX4 SP3 SPC24 SPIRE1 SPOCK2 SPRY2 SPTBN2 SQSTM1 SSPN STARD13 STK11 STMN2 TACSTD2 TCF7L2 TENT5A TIAM2 TINAGL1 TNFRSF11B TNFSF10 TNRC18 TPM4 TRAF4 TRIM16 TRIM55 TRIM8 TRPS1 TSC22D2 TSEN2 TSPAN15 TXNDC2 UBE2H UNC13D UPP1 UQCRHL VAPA VSIR WDR74 WNT10A WWC1 XCR1 XPO1 ZBTB7B ZC3HAV1 ZFP36L1 ZNF341 ZNF398 ZNF750 ZNF827

Column: NIHMS1954806-supplement-2.xlsx-SE_nearest_genes-Hs578
Genes (324): ABHD10 ABHD5 ABTB1 ACTBL2 ACTL7B ACTN4 ADAMTS2 ADAMTS6 ADAMTSL1 ADGRL2 ADH7 ADORA2B ADTRP AHDC1 AHNAK ALCAM ALDH3B1 ANKH ANTXRL ANXA2 AP2M1 ARHGAP12 ARHGAP29 ARHGAP35 ARHGEF10L ARHGEF17 ARHGEF2 ARID5B ARL4C ASAP1 ASAP2 ASB1 ASB7 ASXL1 ATOX1 ATXN10 AVEN AXL AZIN1 BBS12 BCL10 BEND6 BIN3 BMERB1 BPGM BRD4 BRI3 C5orf46 C8orf48 CALD1 CAPN2 CCBE1 CCDC190 CCDC80 CCDC81 CCN4 CCND1 CDA CDC42EP3 CDCP1 CDH13 CDKN2B CDKN2C CHSY1 CIDEA CLIC5 COL16A1 COL6A2 COPS8 CORO2B CPQ CREB3L1 CRIM1 CRISPLD2 CSNK1A1L CTIF CTSB CUBN CUEDC1 CXXC5 CYP24A1 DAB2 DCLK2 DCLK3 DGKI DKK3 DLC1 DNAH5 DOCK5 DOP1B DST DUSP26 EBF1 EDIL3 EGFR EML1 ENAH ENPP2 EPG5 EPS8L3 ERCC6 ERVFRD-1 EXT1 FAAP20 FAM180A FAM50B FBLIM1 FBLN1 FBN1 FGF5 FGFRL1 FHIT FHL2 FNDC3B FRMD4A FSTL1 FZD2 GADD45A GADD45B GALNT15 GALNT2 GARRE1 GBE1 GDNF GLIS1 GLIS3 GNA12 GNB1L GRHL2 GSDMC H1-2 HACL1 HDGF HEG1 HIC1 HIPK2 HOXB1 HPCAL1 HSPG2 IFFO2 IL12A INHBA INO80C IRAG1 IRAK2 ITGA11 ITGA5 ITGB1 ITGB5 JPH2 KCNE4 KCNJ15 KCNS2 KDM6B KIRREL1 KLF6 KLF9 KLHL38 LAMB1 LDLR LETM2 LHFPL2 LIF LMNA LOXL3 LPIN2 LRTM1 LTBP2 LYST MACF1 MALL MB21D2 MBP MED15 MGLL MIDN MRPL19 MRPL33 MRPS22 MT2A MTCL1 MTSS2 MYBL1 MYEOV MYH9 MYL9 MYO1E MYOCD MYOF NAA20 NAALADL2 NARS2 NAV1 NDUFV2 NEK6 NF2 NHSL3 NMNAT2 NNMT NOP53 NREP NRP1 NSMAF NUAK2 OPRK1 OPTC OTULINL PALLD PAX8 PDGFRB PFKP PHLDA1 PHLDB1 PIM1 PLXND1 PNMA2 POU2F2 PPP1R15A PRR16 PRRX1 PRSS23 PSG1 PSG2 PSG7 PTCD2 PTGER4 PTGIS PTPA PXDC1 PXDN PXN PYGB RAB40AL RAD18 RASA3 RFTN1 RFX2 RGS4 RND3 ROS1 RPL22L1 RTN4 RUNX1 RUSC2 SACK1C SCGB1A1 SERPINH1 SGIP1 SH3BP4 SHB SHISA4 SHISAL1 SIPA1L3 SLC1A7 SLC35D4 SLC4A7 SLC6A6 SMAD7 SMG6 SMIM18 SMYD3 SNAI2 SOX4 SPEG SPP2 SRF ST3GAL1 STC2 STK11 STK17A STK38L STPG4 SULF1 SUPT3H SUSD2 SYNC SYT2 TARS1 TBX3 TGFBI THY1 TIGD6 TIMP4 TKT TM4SF4 TMEM144 TMEM158 TMEM170B TNFRSF11B TNRC18 TNS3 TOP2B TPM1 TPM4 TRAF3IP2 TRAK1 TRIB1 TRIB2 TRIM16 TRIM55 TRIO TRIOBP TSHZ3 TTPAL TXN2 VAMP3 VEGFA VGLL3 WDR1 WNT5A WNT7B WWTR1 XXYLT1 YAP1 YJU2B ZBTB17 ZBTB38 ZDHHC7 ZFHX3 ZNF366 ZNF423 ZNF704 ZSWIM4 ZZZ3

Column: NIHMS1954806-supplement-2.xlsx-SE_nearest_genes-MDAMB231
Genes (389): ABCC12 ABHD10 ABHD5 ABLIM3 ACOT7 ACTBL2 ACTN4 ADAM8 ADAMTS12 ADAMTS15 ADAMTSL1 ADGRF1 ADORA2B AHDC1 AHNAK AKR1E2 ALCAM ALDH3B1 AMN1 ANKRD28 ANLN ANTXRL ANXA1 ANXA2 ANXA3 AP5Z1 APBB2 ARHGAP18 ARHGAP29 ARHGAP35 ARL4C ASAP2 ASB7 ASXL1 ATG7 ATOX1 ATP10D AXL B3GNT5 BAG3 BCAR1 BCL10 BMP10 BMP4 BTC C1orf116 C6orf132 C8orf48 CALM2 CAPN2 CAV2 CAVIN2 CCDC190 CCDC80 CCND1 CD200 CDC42EP3 CDC42EP4 CDC50B CDCP1 CDK15 CDKN2C CDKN3 CEP295NL CHIC2 CILK1 CIMIP1 CLDN24 CLEC3B CLIC4 CLIC5 CLIP4 CMTM7 CNIH3 COL13A1 CPOX CREB3L1 CRIM1 CSNK1E CST6 CTLA4 CTNNBIP1 CTNND1 CUBN CUEDC1 CXCL2 CXXC5 CYCS DAB2IP DAG1 DAP DCBLD2 DDIT4 DDX47 DKK3 DNAH5 DNAJB6 DNMBP DOCK5 DPP9 DST DUSP1 DUSP4 DUSP5 DUSP6 DYNC1H1 EDN2 EEF1A1 EGFR EHF EID3 EML4 EPG5 EPS8L3 EREG ESX1 ESYT2 EVI2A EXT1 F2RL1 FAM133B FAM3C FAM9C FAT1 FBLN1 FBXO32 FEZ2 FEZF2 FHL2 FLNB FMNL1 FNDC3B FOXD1 FOXQ1 FPR3 FRMD4A FZD2 GADD45A GADD45B GALNT10 GALNT2 GBE1 GCNT2 GMPR GNA12 GPR68 GPX1 GRAMD2B GRIK4 GSAP GSDMC GTF2I GTSF1L H1-2 H4C8 HACL1 HDGF HEG1 HIPK2 HIVEP3 HNRNPF HOXB1 HPCAL1 HRH1 HS3ST1 HSPG2 IER5 IER5L IFIT2 IFIT3 IGF2BP2 INPP4B IRAK2 IRS1 ITGA2 ITGA6 ITGB1 ITGB4 ITGB5 KATNIP KCNH3 KCTD4 KDR KIF13A KIF25 KIRREL1 KLF2 KLF6 KLHL38 KRR1 LAMB1 LASP1 LDLR LGALS3 LIF LIMA1 LIMCH1 LIMK1 LITAF LMNA LRFN4 LTBP2 LYST MACF1 MALL MAP3K14 MB MBNL2 MBP ME3 MECOM MED15 MET MKNK2 MOB3A MPRIP MRPS10 MRPS22 MT2A MTCL1 MUSK MYBL1 MYEOV MYH9 MYO18A MYOF NAA20 NEDD9 NEK6 NGF NIBAN2 NNMT NPAS2 NPC1 NR2F2 NR3C1 NRP1 NSMAF NT5E OGDH OPTC OSBPL3 PACSIN2 PALM2AKAP2 PCNX1 PDE4DIP PDGFC PDLIM1 PEX14 PFKP PHLDA1 PIGV PIM1 PITPNM2 PLAAT3 PLAC8 PLEKHA2 PLK2 PLXNA1 PLXND1 PMAIP1 PNMA2 POLA2 POMZP3 PPP1R15B PPTC7 PRICKLE2 PRKAG2 PRRC2B PRSS1 PRSS23 PTK2 PTP4A2 PTPN14 PTPRC PTPRG PTPRJ PTPRK PTTG1IP PXN PYGB QRFP RAB31 RAC1 RAD18 RAD51B RAP2B RASA3 RBPJ RFLNA RFX8 RGMB RGS1 RHOBTB3 RIN2 RND3 RNF213 RNF24 RPEL1 RPL22L1 RUMY1 RUNX1 S100A10 S100A11 SACK1C SARDH SH2B3 SH3BGRL3 SH3BP4 SH3GL1 SH3RF1 SHB SHOC1 SIPA1L3 SLC1A3 SLC25A37 SLC30A10 SLC37A2 SLC44A1 SLC6A9 SLC7A11 SMURF1 SMURF2 SNTB1 SOST SPATS2L SPC24 SPP2 SPRY1 SRSF3 ST8SIA6 STAMBPL1 STC2 STK11 STK17A STPG4 SUPT3H SUSD2 TACC2 TACSTD2 TEAD1 TFPI TGFBI TGFBR1 TGM2 TIAM2 TIGD6 TIMP3 TKT TMC1 TMEM217 TMEM245 TNFRSF6B TNFSF10 TNFSF18 TNIP1 TNRC18 TOGARAM2 TOM1L2 TOR3A TOX2 TPM4 TRERF1 TRIM16 TRIM55 TRIM8 TRIO TSPAN15 TWIST1 TXNIP TXNRD1 UACA UBE2H WDR1 WEE1 WFDC3 WWC1 WWC3 WWTR1 XCR1 YWHAZ ZBTB38 ZBTB7A ZDHHC7 ZFP36L1 ZNF395 ZNF608 ZNF7 ZSWIM6

Column: NIHMS1954806-supplement-2.xlsx-SE_nearest_genes-MDAMB436
Genes (477): ABCC1 ABCC2 ABCC3 ACBD5 ACTB ACTN4 ADAM17 ADAM8 ADGRE5 ADORA2B AEN AGAP3 AGO2 AGRN AHDC1 AHNAK AHNAK2 AKAP8 AKR1B1 AKT3 ALDH1A3 AMZ1 ANKDD1A ANLN ANP32A ANTXRL ANXA1 ANXA2 AP5Z1 APBB2 ARHGAP11B ARHGAP23 ARHGEF2 ARID5B ARL4A ARL6IP5 ASAP1 ASAP2 ASB1 ASB7 ASF1A ASS1 ASXL1 ATG7 ATL3 ATN1 ATOX1 ATXN7 AZIN1 B4GALT5 BAG3 BAZ1A BBS12 BBX BCAR1 BCL2L11 BCOR BEGAIN BRD1 BRD4 BRI3 C4orf51 C6orf62 CA12 CALU CAPN2 CAPSL CARHSP1 CAVIN1 CBX4 CCDC71L CCND1 CD44 CDC42EP2 CDC42EP4 CDCP1 CDH13 CDK14 CDK19 CDKN2C CEBPD CEP290 CERS2 CFAP126 CHD3 CHD9 CHST3 CKAP4 CLCN7 CLK1 CLMP CLOCK CNBP CNOT12 COL16A1 COL5A2 COPG1 CREB1 CREB3L1 CSNK1E CSTB CTBP2 CTSB CTSL CUEDC1 CUX1 CXCL2 CYTH3 DAGLB DCBLD2 DDIT4 DDR2 DDX3X DENND2A DENND3 DIDO1 DNAH5 DNAJB6 DOCK7 DPP9 DUSP1 DUSP4 DUSP5 DYNC1H1 DYRK1A E2F3 ECPAS ECT2 EEF1A1 EGFR EGLN1 EHF EID3 EIF4B ELF2 ELOVL6 EMP3 ENAH ENPP2 EPAS1 ESYT2 EVC EXT1 FAAP20 FAM156A FAM156B FAM161A FAT1 FBRS FCGR2A FCRLB FGF2 FHL2 FHL3 FJX1 FLNA FLNB FLRT2 FLYWCH1 FMNL1 FNDC3B FOXK1 FOXO3 FSCN1 FSTL1 FTL FURIN FZD2 GADD45A GALNT2 GATAD2A GLIS3 GLRX3 GLS GNA12 GPBP1 GPC1 GPC6 GPR137 GRIN1 GSE1 GSG1 GSK3B GTF2H5 GTF2IRD1 H3-3A H3C6 HACL1 HDAC7 HDGF HIPK2 HIVEP1 HIVEP2 HK2 HNRNPF HNRNPH1 HPCAL1 HRH1 HSD3B7 HSF1 HSPB1 HUWE1 IDH2 IER5 IER5L IGF2BP3 IL37 IL6R IL7R IPO5 IRAK2 IRS2 ITGA1 ITGB1 ITGB1BP1 ITGB4 ITPRIPL2 JADE1 KDM2B KDM4C KDM6B KIRREL1 KLF12 KLF4 KLF6 KLF9 KLHL15 KLHL21 KLHL38 KMT2D KMT5A LANCL2 LAPTM4A LARP1 LARP4B LASP1 LDLR LHFPL2 LHFPL7 LIF LMNA LONRF3 LRRC27 LRRFIP1 LTBP3 LZTS2 MACF1 MAML3 MAMLD1 MAP2K3 MAP4K4 MARCKS MED15 MEF2D MELK METTL2B MFSD12 MGLL MGST1 MIDN MKRN2 MORC3 MPZL1 MT2A MVP MYBL1 MYEOV MYH9 MYO1C MYO1E MYO1G MYOF NAMPT NBPF15 NBPF9 NCKAP1 NEK6 NEK7 NES NFE2L1 NFIB NFKBIA NHSL3 NIBAN2 NKAIN1 NOCT NOM1 NOP53 NPY4R NR4A2 NT5E NTMT1 NUAK2 NXNL2 OASL OGDH PABPN1 PALM2AKAP2 PANX1 PBDC1 PDLIM4 PDXK PFKP PHLDA1 PICALM PIP5K1A PITPNM2 PKP1 PLXNB2 PMAIP1 POMZP3 PPARGC1B PPIF PPP1R15A PPP1R16A PPP3CC PRDM11 PRP4K PRRC2B PRSS23 PSAP PSMB7 PTBP1 PTK2 PTP4A2 PTPA PTPN12 PTPN18 PTPRJ PUM2 PWWP2B PXN QRFP QSOX1 RAB32 RAB35 RAB5IF RABGEF1 RAC1 RAD23B RAD52 RAET1E RAI14 RAP1GAP2 RASA3 RCCD1 RCOR2 RGS12 RGS3 RHBDF2 RIC1 RNASEH1 RND3 RNF114 RNF213 RNF216 RNF4 RPRD2 RRM2 RTN4 RUMY1 RUMY2 RUNX1 RUSC2 S100A10 S100A11 S100A2 S100A6 SACK1C SAMD4A SATB2 SCAND1 SCRN1 SDC4 SEC63 SEMA4C SERPINH1 SET SH2B3 SHB SIM2 SIPA1L3 SLC19A1 SLC25A37 SLC35E1 SLC35F6 SLC3A2 SLC4A7 SLC6A6 SLIT2 SMAD6 SMAD7 SMARCA2 SMS SMURF2 SORCS2 SOX15 SOX4 SPC24 SPRED1 SPRED2 SPTAN1 SQOR SQSTM1 ST3GAL1 STAG1 STAMBP STAMBPL1 STK10 STK11 STPG4 SUPT3H TACR2 TAF1B TCF7L2 TFAP2C TMEM165 TMEM40 TNC TNFRSF6B TNIP1 TNRC18 TOB2 TOR3A TPM1 TPM4 TPP2 TRAF3IP2 TRAF4 TRIB1 TRIM16 TRIM55 TRIM8 TRIO TRIOBP TRPS1 TSHZ3 TTYH3 TXNIP UBE2H UPP1 UQCRHL USP17L10 USP31 UTRN VAMP4 VEGFA VEGFC VGLL4 VPS26A VPS37B VPS37C VSIR WDR38 WTAP WWC1 XPO1 YAP1 ZBTB18 ZBTB38 ZBTB5 ZBTB7A ZBTB7B ZC3H18 ZC3H3 ZC3HAV1 ZDHHC7 ZFAND5 ZFP36L1 ZMIZ2 ZNF316 ZNF462 ZNF827 ZNG1E ZP3 ZSWIM4 ZZZ3

Column: NIHMS1954806-supplement-2.xlsx-SE_nearest_genes-MDAMB468
Genes (154): ABCA4 ACTB ACTN4 ADGRF1 ADGRG1 ANXA2 ASB7 ATXN10 BANP C1orf116 C2CD3 C6orf132 C6orf62 CAPN2 CD44 CD82 CELSR2 CGN CHKA CHML CITED4 CLIP4 CX3CL1 CXXC5 DNAH5 DNAJB1 DUSP4 DUSP5 DYRK1A E2F3 EDN1 EDN2 EGFR EHF ELF3 EPS15 FAM50B FHL2 FMO1 GABRP GADD45A GADD45B GFOD1 GNE GPCPD1 GRHL2 GSE1 H1-2 HDAC7 HDGF HES1 HSPB1 IER5 IER5L IFNGR1 INHBB ITGB4 KIRREL1 KYNU LDLR LHFPL7 LIF LMNA LRATD2 MACF1 MALL MARCKS MB MBNL2 MEAK7 MEF2D MGLL MIDN MPEG1 MRPL33 MT2A MTMR1 MTSS2 MTUS1 MYEOV MYH9 MYO18A MYOF NECTIN4 NEDD9 NENF NF2 NHSL3 NIBAN2 NRIP1 NT5E OR1I1 P2RY2 PAK4 PDGFB PHACTR1 PLEKHA6 PLXNB2 PREP PRP4K PSG1 PTPRK PWWP2B RAD51B RARRES1 RCAN1 RHPN2 RLF RND3 RNF213 RNF223 ROS1 RREB1 RRM2 RUSC2 S100A10 SDC1 SHB SIPA1L3 SLC25A37 SLC35F6 SLC44A2 SLC44A3 SOX4 SPNS2 SPOCK2 STEAP4 STK11 TACR2 TACSTD2 TGIF1 TINAGL1 TNRC18 TPM4 TRAF4 TRIB2 TRIM16 TSPAN1 TSPAN15 TSPAN2 TXN2 TXNDC2 VIPR1 VOPP1 VPS37C WWC1 ZBTB5 ZBTB7A ZBTB7B ZDHHC7 ZFP36L1 ZNF552 ZSWIM4 ZXDA

Column: NIHMS1954806-supplement-2.xlsx-SE_nearest_genes-MFM223
Genes (200): ACTB ACTN4 ADGRA2 ADGRG1 AGR2 AGTR1 AHDC1 AHNAK AKAP10 ALDH3B2 AMD1 AMELX ANK3 ANKRD30A ANKRD30B ANP32A ANXA1 ARHGEF2 ARHGEF37 ARID5B ATN1 ATP9A BARX2 BCL2L14 BCOR BMF BMPR1B BPIFB1 BRF2 C1orf116 CABLES1 CAMK2N1 CAPN9 CAV3 CBX4 CCDC152 CCND1 CDH1 CEACAM3 CERS2 CGN CMBL COMP CPAMD8 CRABP2 CRACR2A CTBP2 CUEDC1 CXXC5 DDIT4 DNAJC1 DSP DUSP16 DUSP5 DUSP6 EDN2 EHF EIF2B5 ELF3 ELL EMP2 EN1 ENAH ERBB3 ESRP2 ETV6 FAM110C FAM156B FAM174B FBXO32 FOXJ2 FSHR GATAD2A GLDN GPR160 GRHL2 GSE1 H3-3A HDGF HES1 HIVEP2 HK2 HNRNPF HSPB1 ICOSLG IER5 IER5L INAVA IP6K3 JUP KCNJ12 KIAA1549 KLF6 KRT18 LGALS3 LMNA LONP2 LRATD2 LSM3 LYZL2 LZTS2 MAP2K3 MAP3K1 MAP3K8 MEF2D MGLL MIDN MKNK2 MS4A7 MSX2 MTA3 MYBL1 MYO5C MYO9B MYOF NANS NECTIN4 NFIB NHSL3 NIBAN2 NRXN1 PBX1 PDCD6IP PDE5A PDGFB PGCKA1 PIK3C2G PKP1 PLAC9 PLXNB2 PPFIBP2 PPIF PRELP PRLR PRODH PRPF18 PRSS8 PWWP2B PXDN RAB11FIP1 RAD51B RAP1GAP RARRES1 RCC2 RFLNA RHOB RHOH RNF187 RRM2 RUNX1 S100A10 S100A11 S100P SDC4 SHROOM2 SIDT1 SIPA1L3 SLC22A16 SLC25A29 SLC9A1 SLITRK6 SMYD3 SOX13 SOX4 SP3 SPDEF STC2 STK11 STMND1 TACR2 TBC1D16 TBL1X TBX3 TCIM TGFB3 TMEM268 TMEM45B TNFAIP8 TNRC18 TOB2 TPM4 TRAF4 TRIB1 TRIM8 TRPS1 TSPAN1 TSPAN14 VEGFA VIPR1 VPS37C WASHC5 WEE1 XBP1 ZBTB7B ZC3HAV1 ZFHX3 ZFP36L1 ZNF689 ZNF703 ZNRF1

Column: NIHMS1954806-supplement-2.xlsx-SE_nearest_genes-PMC42
Genes (469): ABHD10 ACBD5 ACTB ACTN4 ADAP1 ADORA1 ADORA2B ADRA1B ADRB2 AFAP1L2 AFF4 AHDC1 AHNAK AHNAK2 AJAP1 AKIP1 AKT3 ALCAM ALDH3B1 ALDH7A1 ANKFN1 ANKRD2 ANLN ANO2 ANP32A ANP32B ANXA10 ANXA2 ANXA3 APBB2 ARB2A ARHGAP23 ARHGAP29 ARHGAP35 ARHGEF12 ARHGEF28 ARID5B ARSJ ASAP1 ASAP2 ASB7 ATN1 ATP8B1 ATXN10 AXL BAG3 BAG5 BAIAP2 BANK1 BAZ1A BBS12 BCAP29 BCAR1 BCL10 BET1 BMAL1 BMP4 BPGM BRD4 C11orf58 C1orf105 C1orf116 CALD1 CAMK2D CAPN2 CAV2 CAVIN1 CAVIN2 CBS CCDC80 CCDC85C CCL2 CCND1 CD180 CD34 CD46 CD47 CD70 CDC42BPB CDC42EP2 CDC42EP3 CDC42EP4 CDC50B CDH13 CDH5 CDH6 CDK14 CDKN2C CELSR2 CEP295NL CHST3 CLDN23 CLINT1 CLIP4 CNOT12 COL11A1 COL23A1 COL8A1 CRIM1 CTBP2 CUEDC1 CXCL8 CXXC5 DAD1 DAGLA DCBLD2 DDIT4 DDX47 DEK DENND2A DIPK2A DNAH5 DNAJB6 DSCAML1 DUSP1 DUSP5 DUSP6 DYRK1A ECT2 EDN2 EEF1A1 EFNA5 EGFR EHF EID3 ELAVL1 ELF3 ELK3 EMP1 ENAH EPB41L1 EPS15L1 ESYT2 ETV5 EYA4 F2RL1 FAAP100 FAM25C FAT1 FBLN1 FCHO2 FER FEZ2 FGF18 FGF2 FGFBP1 FGFR2 FGL2 FHOD3 FIGN FJX1 FOXS1 FRMD5 FSCN1 FSTL1 FTH1 FTSJ1 FXYD2 GAB2 GABRP GADD45A GADD45B GFOD1 GJD4 GLI2 GLI3 GLIS3 GLS GPR135 GRAMD2B GREM2 GRID1 GTF2IRD1 HACL1 HAPLN1 HDAC7 HDGF HES1 HIVEP3 HLCS HNRNPU HOXB1 HRH1 HS6ST1 HSPG2 IER5 IER5L IGF2BP3 IGFBP3 INAVA INHBA ITGB4 ITGBL1 JADE1 JCAD JDP2 JPH2 KATNIP KCNMB1 KCTD4 KDM6B KIRREL1 KLF5 KLF6 KLF9 KLHL29 KLHL35 KRT18 KRT8 LAMB1 LAMB4 LAMC1 LAMC2 LARP1 LASP1 LBH LBR LCORL LDAH LDLR LGALS3 LHFPL7 LIF LIMA1 LMNA LPIN3 LRATD2 LRIG3 LRRC32 LTBP2 LYPD6B MACF1 MAL MALL MALSU1 MAP2K2 MAP3K1 MARCKS MBP MEF2A MEF2D MET METRNL MFGE8 MIDN MISP MKNK2 MPRIP MRPL19 MRPL33 MRPS30 MT2A MTCL2 MTSS2 MYADM MYBL1 MYEOV MYH9 MYL2 MYO18A MYO1C MYOF NAA20 NAALADL2 NAB1 NCOR2 NCS1 NEDD9 NEGR1 NEK6 NEK7 NF2 NFIB NFKBIA NHSL3 NIBAN2 NID2 NMNAT2 NOG NR3C2 NRCAM NT5E NUAK1 NUAK2 OR1M1 OSBPL11 P2RY6 PADI2 PALM PARD3 PARD3B PARP4 PAX8 PCDHGC5 PCED1B PDGFC PDXK PGM1 PHACTR2 PHF12 PHLDA1 PHLDB1 PHYKPL PIP5K1A PKP2 PLCB4 PLCE1 PLEKHA2 PLEKHA7 PLK2 PLXNA1 PLXNB2 PLXND1 PODXL POMZP3 PPFIBP1 PPP1R3E PPP1R9A PPP2R1B PRKAG2 PROSER2 PRR16 PRR5L PRRC2B PRSS23 PRTG PTBP1 PTDSS2 PTGER4 PTGES3 PTP4A2 PTPN14 PTPRC PTTG1IP PXDN PXN QSOX1 RAB4A RAD51B RAI14 RANBP3L RAP2B RBMS2 RCOR3 RELL1 RELT RHEX RIPK4 RND3 RNF44 RPL22L1 RPS6KA2 RRM2 RUNX1 RUSC2 S100A10 S100A11 S100A2 S100A6 SACK1C SAMD4A SASH1 SAV1 SBK3 SCEL SDC4 SEMA3A SFT2D2 SH3BP2 SH3BP4 SH3GL1 SHB SHISA9 SHROOM3 SIPA1L3 SKIDA1 SLC14A1 SLC38A1 SLC38A4 SLC38A6 SLC4A11 SLCO3A1 SLTM SMAD6 SMAD7 SMG1 SORCS2 SOX17 SOX2 SP3 SPC24 SPOCK2 SPP2 SPRED1 SPRY1 SQSTM1 SSPN SSUH2 SSX5 STAG1 STAT5A STK11 STK17A STMN2 STON2 STPG4 SWAP70 SYT2 TACC2 TACSTD2 TCF7L2 TCP11L1 TEAD1 TGM2 THY1 TIAM2 TINAGL1 TIPARP TMEM170B TMEM209 TMOD1 TNFRSF6B TNIP1 TNRC18 TOM1L2 TPM1 TPM4 TRAF4 TRIB2 TRIM16 TRIM55 TRIM8 TSC22D3 TSPAN14 TSPAN15 TSPAN2 TTC39C TTYH3 U2AF2 UBE2D2 UGT2B7 UPK3B UQCRHL UTRN VANGL1 VASN VCAN VCL VEZF1 VIT WEE1 WNT7A WNT7B WWC1 WWC2 YAP1 YY1 ZBED2 ZBTB38 ZBTB7A ZBTB7B ZDHHC7 ZFP36L1 ZHX3 ZNF133 ZNF366 ZNF395 ZNF608 ZSWIM4
